Paper: PMC4942776
Source: Rummagene, which extracts columns of genes from supplementary tables. Genes are given as human symbols even where the study used another organism, and not in the table's order.

Column: srep29560-s2.xls-Table_S3-Unnamed_2
Caption: Supplementary Tables
Genes (672): A2M, ABCA5, ABCB1, ACAD9, ACAT2, ACBD6, ACSL3, ACSL4, ACSS2, ACTR1A, ACTR2, ADAM19, ADH5, ADPGK, ADRM1, ADSL, AHCTF1, AHCY, AHNAK, AK3, AKR1B1, ALCAM, ALDH16A1, ALDH1L2, ALDH9A1, AMFR, ANLN, ANP32A, ANP32B, ANP32E, ANTXR2, ANXA11, AP3B1, APEX1, API5, APOB, APOH, AQR, ARF1, ARF6, ARGLU1, ARHGDIA, ARIH2, ARPC1A, ARPC1B, ARPC4, ARPIN, ASNS, ASPH, ATAD2, ATL3, ATP2A2, ATP5F1A, ATP5F1B, ATP5F1D, ATP5F1E, ATP5MJ, ATP5PF, ATP5PO, B2M, BAG2, BAK1, BANF1, BAZ1B, BCKDHA, BCL2L1, BTF3, BUD23, BZW1, CALD1, CALM1, CANX, CAP1, CAPRIN1, CAV1, CBS, CBX5, CCDC12, CCDC47, CCDC90B, CCT4, CD40, CD59, CD63, CDC34, CDC42EP3, CDK1, CENPF, CENPP, CENPV, CERS2, CERS5, CFDP1, CFH, CFL1, CHCHD3, CHID1, CHMP6, CISD1, CIT, CKAP4, CKS1B, CKS2, CLIC1, CLIC4, CLPTM1, CLTA, CNBP, CNN1, COLGALT1, CORO1C, COX4I1, COX5A, COX5B, COX6B1, CPSF6, CPT1A, CRIP2, CRYZL1, CS, CSE1L, CTH, CTNNBL1, CTTN, CYB5A, CYB5R1, CYB5R3, CYC1, CYP1A1, CYP1B1, CYP20A1, CYP51A1, DAZAP1, DCK, DDHD1, DDOST, DDR2, DDX21, DDX23, DDX46, DDX5, DDX50, DDX54, DEK, DERL1, DHCR24, DHFR, DHODH, DHRS7, DHRS7B, DKC1, DLAT, DLGAP4, DLGAP5, DLST, DNAJA1, DNAJC3, DNASE1L1, DNMT1, DNPH1, DUSP3, DUT, DYNLL2, EBNA1BP2, EEF1G, EHD1, EHD2, EIF1, EIF1AX, EIF2S3, EIF4B, EIF5B, ELOB, EMC2, EMC3, EMC4, EMC7, ENOPH1, ENSA, ENTPD3, ERAL1, ERH, ERLIN2, ERMP1, ERRFI1, ERVW-1, ESM1, ESYT1, EXD2, F11R, F2, F5, FAHD2A, FASN, FAU, FBXO22, FDPS, FDX1, FEN1, FERMT2, FHL2, FILIP1L, FKBP11, FKBP3, FLNA, FLOT1, FN1, FSCN1, FSTL1, FTL, G6PD, GABARAPL2, GALNT2, GET3, GJA1, GLB1, GLRX3, GLS, GLUD1, GLYR1, GNL2, GNL3L, GNPDA2, GPAA1, GPD2, GPI, GPSM1, GPX1, GPX8, GRPEL1, GSN, GSPT1, GSTA4, GTF2F1, GTSE1, H2AX, H2BC12, H3C1, H4C1, HACD3, HACL2, HADHB, HAT1, HBB, HDGFL2, HELLS, HMGB1, HMGB3, HMGCS1, HMOX1, HNRNPA1L2, HNRNPA2B1, HP1BP3, HPF1, HSD17B12, HSP90AA1, HSPA5, HSPA9, HSPD1, HYOU1, IDH1, IKBIP, IL13RA2, ILF2, IPO8, ISCU, IWS1, KHDRBS1, KIAA1671, KIF11, KIF13B, KIF1A, KIF2A, KPNA2, KRR1, L1CAM, LAMC1, LAMP2, LBR, LDHA, LDHB, LEMD2, LEMD3, LIG3, LMAN1, LPCAT1, LPCAT2, LPCAT4, LRRC59, LSM2, LSM7, LSP1, LTBP1, LTV1, LUC7L, LUC7L2, LUC7L3, LYAR, MACROH2A1, MAGED1, MAGED2, MAGEL2, MAP1B, MAPK1, MAPRE1, MARCHF5, MAT2A, MBOAT7, MDH1, MEA1, MKI67, MLEC, MLLT1, MOGS, MPRIP, MRPL39, MRPS22, MT-ATP8, MTHFD1, MTX2, MUSTN1, MVD, MVP, MYL12B, MYO6, NADK2, NCEH1, NCLN, NDE1, NDUFA8, NDUFB10, NDUFB7, NDUFS4, NDUFS6, NDUFV2, NEXN, NF1, NFIC, NID2, NIFK, NIPSNAP3A, NKAPL, NME1, NME2, NOP2, NOP58, NOSIP, NPC1, NPC2, NPM1, NQO1, NT5C2, NUCLEOLIN, NUDC, NUDCD3, NUDT9, NUF2, NUP58, NUP85, OSBPL8, PA2G4, PABPC1, PAICS, PAIP2, PAPSS1, PARVA, PC, PCCA, PCCB, PCK2, PCNP, PCYOX1L, PDAP1, PDCD11, PDCD5, PDCL3, PDLIM5, PDS5B, PEAR1, PEBP1, PFDN1, PFDN5, PFDN6, PGD, PGM1, PGRMC1, PHB1, PHB2, PHF8, PIGT, PKM, PLAUR, PLGRKT, PLIN2, PLP2, POLD3, POLR2J, POLRMT, POR, PPA1, PPHLN1, PPID, PPIL1, PPP1R7, PRDX4, PREB, PRIM1, PRPF19, PRPF40A, PSMA1, PSMA7, PSMD14, PSMD7, PSME2, PSME3, PSPH, PTBP3, PTPA, PTS, PUF60, PUM3, PUS1, RAB18, RAB1B, RAB5C, RAB7A, RABEP1, RAC1, RACK1, RALA, RAN, RANBP1, RAP1A, RAP1B, RAP2B, RB1CC1, RBBP7, RBIS, RBM28, RBM39, RBM8A, RCN2, REEP3, RHOA, RIOX1, RNASEH2A, RNF220, RNPS1, RPA3, RPL10, RPL10A, RPL13A, RPL14, RPL15, RPL17, RPL18, RPL18A, RPL21, RPL23A, RPL24, RPL26, RPL27, RPL27A, RPL28, RPL29, RPL3, RPL31, RPL32, RPL34, RPL35, RPL36, RPL36A, RPL37, RPL37A, RPL4, RPL5, RPL6, RPL7, RPL7A, RPL8, RPLP0, RPN1, RPN2, RPRD1B, RPS10, RPS11, RPS15, RPS16, RPS17, RPS18, RPS19, RPS2, RPS23, RPS24, RPS25, RPS26, RPS4X, RPS6, RPS7, RPS8, RPS9, RRBP1, RRM1, RRP1B, RSL24D1, S100A10, SAE1, SAMM50, SARNP, SART1, SASS6, SDHB, SEC11A, SEC22B, SEC24A, SEC61A1, SEC61B, SEC62, SEC63, SEL1L, SELENOS, SEPHS1, SEPTIN7, SERPINB1, SERPINB2, SERPINB9, SET, SF3B4, SKP1, SLC12A4, SLC16A1, SLC25A1, SLC25A12, SLC25A24, SLC25A4, SLC25A5, SLC25A6, SLC30A7, SLC35E1, SLC38A2, SLC3A2, SMARCD2, SMARCD3, SNRNP70, SNRPA, SNRPA1, SNRPC, SOD1, SPAG7, SPC25, SPCS1, SPCS3, SPG7, SPTAN1, SQOR, SRBD1, SRRM1, SRSF1, SRSF3, SRSF4, SRSF6, SSB, SSH3, SSR4, SSRP1, STEAP3, STMN1, STOML2, STT3A, STT3B, STX16, STX5, SUB1, SUGP1, SULF1, SUN1, SUN2, SURF4, SYNE3, SZRD1, TACC3, TAX1BP1, TBL1XR1, TECR, TES, TF, TGOLN2, TGS1, THOP1, THRAP3, TIMM13, TIMM44, TIMM8B, TK1, TKT, TM9SF2, TM9SF3, TMED10, TMED2, TMEM109, TMEM120A, TMEM214, TMEM245, TMEM259, TMEM263, TMEM43, TMPO, TMTC3, TMX1, TMX3, TOMM40, TOP1, TOP2A, TOR1AIP1, TOX4, TPD52L2, TPM4, TPX2, TRA2B, TRAFD1, TRAPPC8, TRMT112, TSN, TTC1, TUBA1A, TUBA1C, TUBGCP3, TXN, TYMS, U2AF1, U2AF1L4, U2AF2, UBA1, UBAC2, UBE2C, UBE2L3, UBE2V2, UBFD1, UBLCP1, UCK2, UGGT2, UHRF1, UPP1, UQCRB, UQCRFS1, UQCRQ, USP14, VAT1, VDAC2, VDAC3, VPS29, VWA8, WBP2, WDR1, WDR46, WDR55, WDR74, WLS, WRNIP1, XPO1, YBX3, YKT6, YTHDF2, YWHAB, YWHAE, YWHAG, YWHAH, YWHAZ, ZDHHC6, ZMPSTE24, ZNF207, ZRANB2
